Paper: PMC9397621
Source: Rummagene, which extracts columns of genes from supplementary tables. Genes are given as human symbols even where the study used another organism, and not in the table's order.

Column: can-21-0799_supplementary_data_suppsd1.docx-1-Gene_symbol
Caption: Supplementary files  Click here for additional data file
Genes (140): ABHD6 ACSL1 ACSL6 ADAM28 AHNAK2 AHRR APOL6 ARC ARHGAP33 ARMC7 ART3 ATP2C2 BEX1 BIK BMP6 C11orf86 CD7 CDC14B CHRDL2 CLPSL1 CLU COL9A3 CYP1A1 CYP1B1 DCD DEPP1 DHDH DIO3 DOK3 DYNC2H1 EGR1 EGR4 ELN EMID1 EN2 ENC1 ESAM EVL F10 FABP3 FABP7 FBXL16 FBXO2 FERMT3 FGD2 FNDC4 FOS FOSB GFOD1 GPR17 GSTZ1 HAP1 HES2 HLA-A HLA-B HLA-C HMGN2 HSPA2 HSPA6 ICAM1 ICAM5 IFIH1 INKA1 IRS2 ITPKC KANK4 KCNQ3 KIF5C KRT5 LDLR LOC102724594 LONRF3 LRTM3 LYNX1 MARCO MFSD12 MMP2 MMP27 MMP7 MRPL41 MTSS2 MUC16 MUC5B MXD3 NCALD NDRG2 NFASC NLRC5 NNMT NR4A2 NRM NRP2 NUDT14 PDE4B PGBD5 PIK3C2G POLR2A POU2AF1 PROM1 PSMB8 PSMB9 PYGL QPCT RAB42 RHOB RPP25 SCGB3A1 SECTM1 SELENOM SEMA3C SLC15A2 SLC26A2 SLC37A2 SLC7A5 SLC7A7 SLITRK6 SNORC SPARC SYNM TBX3 THEMIS2 TICAM1 TINCR TMEM255B TMT1B TRIB1 TSPAN6 TTYH1 TUB TULP2 TYMP UBE2L6 VWA5B2 WFDC1 WHRN YBX2 ZFP36 ZNF473 ZNF503 ZNF703

Column: can-21-0799_supplementary_data_suppsd1.docx-3-Gene_symbol
Caption: Supplementary files  Click here for additional data file
Genes (11): APOL6 BIK HLA-A IFIH1 IRS2 MARCO NLRC5 PDE4B PSMB8 PSMB9 UBE2L6
